Paper: PMC12711684
Gene lists read by software from the paper's tables and supplementary files (Rummagene). Names were converted to human gene symbols, whatever the organism studied; row order is not kept.

Column: main.nxml-Table_1-Gene
Genes (10): SOCS2, DNMT3B, DPYSL3, CD34, MMRN1, EMP1, NYNRIN, LAPTM4B, BEX3, ADGRG1
